Paper: PMC7616766
Gene lists read by software from the paper's tables and supplementary files (Rummagene). Names were converted to human gene symbols, whatever the organism studied; row order is not kept.

Column: awae215_supplementary_data.pdf-1-Unnamed_0
Genes (11): BBS9, C12orf57, C2, C3, C4A, C5, C6, C7, C9, PLAC8, SUPT20H
